Gene lists read by software from the paper's tables and supplementary files (Rummagene). Names were converted to human gene symbols, whatever the organism studied; row order is not kept.

Genes (5): NT5DC3, HSPD1, BSN, HOMER2, PDHB
Column: ALZ-21-e70396-s002.docx-0-Gene_Name

Genes (14): SH3BGRL3, PDXK, GAP43, MDH1, CALB1, CYCS, CRKL, KHSRP, EZR, TRIM2, PDIA3, GABARAPL2, PCP4, ARHGDIA
Column: ALZ-21-e70396-s002.docx-1-Gene_Name

Genes (121): ACTB, TIMM9, PPP3R1, TUBB2A, MAPT, PARK7, CFL1, ETFA, PACSIN1, STX1B, CORO1A, CFL2, CARM1, SYN2, MAP1A, TPI1, EEF1A1, OGDH, YWHAG, SNAP25, MECP2, DMXL2, RPS11, CLTC, ENO1, TUBB, RAB3A, PPP3CA, DNM1, ME2, CTTN, SYNJ1, UBA1, GAPDH, ADD2, MDH2, YWHAB, PFKM, SPTAN1, MAPRE3, PPP1R1B, TUBB4A, STXBP1, ACADL, SH3GL2, SF3A1, PCP4, DYNC1LI1, ATP5F1C, ATP5F1A, DNM1L, CPLX1, HSP90AB1, RPLP2, GPHN, DBN1, GLUL, NME1, RPS19, SNCA, ATP6V1A, AAK1, SNCB, TPM3, LDHB, APP, MBP, CRYM, MRPL12, BIN1, APOE, HINT1, ACAT1, BASP1, MAPK1, SNAP91, MAPK3, MAP1B, RPS10, MAP6, MAP2, TUBB4B, MYH10, PFN2, HSPA8, SFPQ, ATP5F1D, SYN1, RPS3, UCHL1, SDHA, AMPH, SUCLA2, TSC22D1, DLST, GOT2, YWHAH, TUBA1A, ST13, ATP5F1B, HSP90AA1, ACTN1, RPL18, TPPP, YWHAE, HSPE1, TUBB3, FUBP1, WASF1, YWHAZ, TUBB2B, HSPA5, PURA, PFKP, ENO2, DPYSL2, ACO2, CKB, ALDOA, ATP6V1E1, SUCLG1
Column: ALZ-21-e70396-s002.docx-4-Target

Genes (16): RTN4, LARP1, MTOR, MMP12, CTNNB1, CLPP, SMYD1, NFE2L2, MAPT, PSEN1, FMR1, MYC, MLXIPL, RICTOR, TP53, APP
Column: ALZ-21-e70396-s002.docx-5-Upstream_Regulator

Paper: PMC12242688
